Gene lists read by software from the paper's tables and supplementary files (Rummagene). Names were converted to human gene symbols, whatever the organism studied; row order is not kept.

Genes (9): MMP12, MMP2, MMP10, MMP9, MMP16, MMP8, MMP3, MMP15, MMP17
Column: svn-2018-000142.nxml--Gene
Caption: MMP-17 and MMP-21 were downregulated (>10-fold vs sham) in the ischaemic brains of mice (**table 2**)  Matrix metalloproteinases (MMPs) that are either upregulated or downregulated after focal cerebral ischaemia and reperfusion in rats and miceMMP-1aMMP-2MMP-3MMP-8MMP-9MMP-10MMP-12MMP-15MMP-16MMP-17MMP-21

Paper: PMC6169614
